Gene lists read by software from the paper's tables and supplementary files (Rummagene). Names were converted to human gene symbols, whatever the organism studied; row order is not kept.

Genes (5): CD34, CD44, ITGB1, PTPRC, THY1
Column: pone.0067939.s001.docx-0-Gene
Caption: using Taq-polymerase manufacturing protocol (Promega). Primer sequences and expected product lengths are shown in **Table S1**  Primer sequences, primer melting temperature and expected product lengths. (DOCX)  Click here for additional data file

Paper: PMC3706624
